Paper: PMC10898123
Gene lists read by software from the paper's tables and supplementary files (Rummagene). Names were converted to human gene symbols, whatever the organism studied; row order is not kept.

Column: 13046_2024_2991_MOESM1_ESM.docx-1-Symbol
Genes (11): ADAM17, ANXA2, CD63, CD9, CEMIP, DYNC1H1, MAN2A2, SERPINE1, SLC3A2, TRPC5, TSG101
